Source: Rummagene, which extracts columns of genes from supplementary tables. Genes are given as human symbols even where the study used another organism, and not in the table's order.

Genes (11): CLDN7, ITGA1, CCND1, SHC1, RRAS2, COL1A2, CDH1, ICAM1, TNC, PDGFC, F11R
Column: mmr-12-03-3236.pdf-0-2-ΔΔCT

Paper: PMC4526089
